Paper: PMC11673091
Source: Rummagene, which extracts columns of genes from supplementary tables. Genes are given as human symbols even where the study used another organism, and not in the table's order.

Column: es4c10036_si_005.pdf-3-PS; es4c10036_si_005.pdf-4-ARO
Genes (6): CYP19A1, LYVE1, PAH, SMG1, TECR, UBE2K
